Gene lists read by software from the paper's tables and supplementary files (Rummagene). Names were converted to human gene symbols, whatever the organism studied; row order is not kept.

Genes (1562): RPL21 THOP1 EFTUD2 RAB23 PCCB PTPN11 FTH1 USP39 CCT3 PSME1 UBTF CARHSP1 SF3A1 S100A4 PRKCSH KMT2A ITGB1 MATR3 ZNF541 U2AF2 IGFBP5 SERPINA6 POGLUT3 UNK H2BC17 GIT2 COLEC11 SEMA4B VAV2 MORC2 NFXL1 PSMA2 ATAD3A DDX6 AP2S1 H2AC25 SLC4A2 NIBAN1 HADHB ARHGAP5 AFM SELENOP CDC37 ILK LMOD1 DHTKD1 PDIA6 RPL30 DPT OARD1 PGAM4 PDLIM2 CCT7 FHL1 CMPK1 ATP5MGL CHMP2A BDH2 C9 SARNP TMPO WDR13 VARS1 SPIN1 POLDIP3 DYNLL2 C7 SERPINF2 PRDX6 MAGOH HBA1 DAP LRPPRC AIF1 ATF7 AP2A2 DIAPH1 RPL37 SMARCD3 PAICS DLGAP2 CILP2 ARPC2 MYLK MMUT IFI16 RPS27A SERPING1 AP1B1 DDX24 FYCO1 BAG1 PHAF1 PDLIM3 EEF2 ARHGEF7 LIMS1 SEPHS1 RIGI TCEAL1 PSMD7 ORC3 SS18 ADH1B GMEB2 PCYOX1 PSMF1 WASHC4 NT5C TPM1 ADAR TRRAP HSPA8 MAPRE3 PEBP1 TXNDC5 EPB41L1 SRSF9 LAMA5 EIF4A1 MECOM SRSF7 PPP2R5D HDGFL2 HSP90AA1 SEPTIN9 GPI CDKN1B VAPB VIM SERPINF1 YWHAZ HOOK3 FLNA LGALS1 ATP6V1H SRP68 PSMD13 NAMPT GC NAPG PPP2R1A CAVIN2 UACA THUMPD1 IRF9 RPL4 HNRNPF MMP2 SUMO2 TGFB1I1 CTTN COPG2 HSPA1B OSBPL8 RSBN1 ACTN4 ITIH2 RPL7 ZYX SPTAN1 HABP2 UNC13C NSF CTNNAL1 GTF2I SNAP23 ANTXR2 LMAN2L UTRN MBD1 DDB1 CBX5 STAT1 WDR1 SMARCC2 EMILIN1 HSPA12B TMT1A GDI2 TMOD3 GBP2 TSNAX BCAP29 CPNE3 DPYSL2 DNPEP HPF1 DHCR24 ALDH7A1 SFPQ DHX9 ATP5PO PHF6 HMGA1 NMNAT3 LASP1 NUDT9 ACTR2 HADHA GNAS PPP1CC KDM3B DCTN6 APEX1 VPS4A AMFR PCCA NPM1 GNAI3 C6 PGM2 LMNA UCK1 AP3D1 RGS3 LIAT1 SCP2 ERP29 TKT UNC45A SYNPO2L BRD4 AGPAT3 PSMD5 MARCKSL1 FH FKBP7 SNX2 DENND4C DDX23 RRAGA TBK1 A2M CHL1 EEFSEC CUL3 RBBP6 SNX5 BOD1L1 HNRNPH2 TNS2 CENPA ACAA2 TNS1 ACSF2 SLC25A1 SYNE2 GDPGP1 CORO7 SIRPA H3-3A MTA3 COL6A1 SEC31A RPL18 PSMA6 PSMB10 SERPINA3 RBMS1 NUP54 EIF4G1 ZHX2 ZNF319 STMN1 PLCH1 THRAP3 SH3GL2 KIF5C PPIF RPE RRM1 TCERG1 VPS35 GMPS PPP4R2 YTHDC1 RPL36AL THOC5 TSLIG3B HSP90AB1 AAMDC AKAP12 KAT2B HNRNPUL2 SMAD4 MGMT JADE2 BGN NT5DC1 ATP5PF SFRP4 CCT5 LUC7L2 CACNA2D1 RACK1 ADK SOD2 RSL1D1 PALLD LGALS3BP G3BP1 CFB CTBP1 APCS SERPINC1 RPL13 DYNLL1 TSLIG3A PPA2 NMT2 HNRNPA2B1 CAPZB LAMA4 TBC1D24 CTNNBL1 HADH COL1A1 PCBP1 LPCAT2 GCHFR CCDC93 SRRM1 PGM5 DHX38 HTATSF1 RPS6KA5 NUMA1 TMED4 PPME1 SEPTIN11 RAB5A RAB5C PGAM2 RPS19 PMM2 CAPZA2 AGO2 LSS H2BC13 ANAPC5 SSBP1 MTCH2 H1-0 PUF60 PSMC3 STK26 GART BCAS2 LAMA2 RPL36 GLIPR2 SERPINA1 RHOA CSTB PYGL SUCLG1 ETFA MSN RPL38 CRYAB FOLR2 SLC25A5 H2AJ PEA15 CIRBP PRKAR1A PPIA MAPRE1 RERE PRDX1 LTA4H ITPR1 LMAN1 UBL5 SDCBP RNPEP H2BC15 SORBS3 HNRNPK PSME2 ANK2 DCC H2BC14 OGDH MIA2 CAPG MSH6 GSPT1 PFN1 ARHGDIA RARRES2 MYL6 RPS24 GATM ARPC3 CSDC2 EIF3H COPS3 IFIT1 PCID2 MARCKS PRKAR2A SUCLA2 PRKCA PABPC5 CPM APOA1 H2BC5 PTK7 PABPC1L2A DDT CYB5A RUFY1 WFIKKN2 SEC11A FBN1 G6PD NUCB2 ANXA1 DNAJC7 RPL10 NNT NSUN2 ACSS3 PPP1R8 TFRC NSFL1C RALY MED7 BANF1 TF ARPC1B COL8A1 OGN PKM HP EPHX1 CLTC ESYT1 TM9SF2 IPO7 RLIG1 ADI1 TECR CSRP1 ANKFY1 RPS20 LRRC59 NOP10 MYO1B PRCC BASP1 SRPRA CAPNS1 ITGAV RPL17 CALD1 CNN1 ISLR LPP DKC1 EEF1G UTP23 NDNF VAC14 GSTO1 H2AZ2 DBI CRIP1 LIMCH1 ANXA5 MGARP LARP1 NUP98 MORC3 HMGN4 ATOX1 MCAM AOX1 C3 AMPD2 HYPK DPYSL3 ELAVL1 CISD1 SF3A3 SCAF1 PACS1 AKR1A1 TAGLN2 ESYT2 ARPC5 DDX39B EHD1 SEPTIN6 TXNDC12 ACLY CYB5R3 CNN3 YARS1 PDIA4 TRIM28 TSN PABPN1L RABL3 NDUFA12 MRGBP ADH5 RAB21 BAG2 LEMD2 WNT4 EFHD2 VDAC3 ANXA6 CTPS2 RNF214 CKMT1A TRIM33 BCAP31 KMT2C GSTA1 CBR3 EWSR1 SIN3A ITIH4 SNRPD2 IKBKG SH3PXD2B CREBBP CDKN2AIP TOMM70 GGCT UQCRC2 CKAP4 ZC2HC1A ZFR CHMP4B DCPS CBR1 GREB1 ARPC1A HNRNPM CPSF4 MTPN XPO1 PRPF6 NCS1 GPM6A CHMP1B BICRAL PSPC1 FGF8 SEC13 ATP1A1 SCRN1 GNB1 JADE3 SEPTIN10 HNRNPR HNRNPA1 PLXNB2 RECQL PRPF8 RPL18A NHLRC1 GGA1 CASK ALG5 TMED10 COL1A2 PHF5A MAP7D1 PPA1 NCKAP1 RPL27A EPHX2 WBP11 ENSA SLC25A6 SELENOH SNX9 COPA FKBP3 PFN2 GDI1 APOA4 CAD RPL5 C5 SUN2 SETBP1 MRPL47 PIN1 PPIL2 NEXN PPP1R12A PLEC CNPY3 ERP44 PSMC4 NAA10 TUBG2 DNAJA1 KAT6A CLIC4 STAT5B CUL1 XPOT PDCD6IP ARHGDIB YAP1 SVIL WFS1 MEAF6 RPL37A KYAT3 PML PIP4K2C GOLM1 RUVBL1 ANXA2 KLC1 RPS18 ZNF740 MYO6 EIF4H CA1 THYN1 AHCY FLOT1 NCOR2 APOH NT5E CCT6A DCTN5 RPL34 SNRPG ATP2B4 GRB2 TGFBR3 ASS1 CETN1 PSMC6 REEP5 MAPK3 TMED9 RPL32 GRHPR ZNF407 RSU1 FUS FN3KRP YWHAQ TPM3 DNAJB1 AHCYL1 DNAJB4 OXCT1 OPTN PTGDS ATP5PB GOT1 GNPDA2 FTSJ3 CLIP2 PLS3 DDX19A PBXIP1 APOB USP6NL CFH JPT1 TMEM43 NUP107 LRRC17 STT3B ACP1 AFAP1L2 CALR PGM3 COASY TUBGCP2 HNRNPU TAGLN LDHB AMBP SGTA AP2M1 RFC5 PACS2 NAPA H2BC3 SPON1 FGG CNTN1 ENTREP3 PSMD3 GNPDA1 CS PPP1R1A VPS29 PGM1 DSTN INPP1 PCNP SF1 RAN TSPAN6 YWHAE PAFAH1B1 COL14A1 ATP2B3 PIK3C3 EEA1 RPS9 NFIX EPB41 HARS1 OLA1 PAPSS2 MAP1B ATN1 CMA1 DNPH1 CFL2 SPTBN1 IQGAP2 GBE1 IDH2 MACROH2A2 PGD CDC45 F12 HS6ST2 GLUD1 SYNE1 MYL12A SKIC3 NFKB1 AKR1B1 IST1 AZGP1 SAFB ACOT13 UBE2N NMRK1 NAXD KTN1 RNF114 TFAM ME1 CDH11 SIRT3 FNTB C2 ZNF512 GGPS1 FGB EPB41L2 NDUFB6 PMPCB SEPTIN7 HNRNPD PSMD14 HSDL2 MCCC1 TCP1 MTG1 PACSIN3 UCHL3 PIP4K2A TOP2B ATP5PD FMO1 PARP1 EIF5A2 PARK7 AIDA ANXA7 ACTG2 NAP1L1 ARCN1 CGGBP1 GCDH ANK1 TASOR DNAJC13 PIN4 GALM CORO1C NANS HNRNPDL WDR37 CD55 PRPF31 C15orf40 RAE1 CYBC1 CBFB RPL9 TSG101 ERLIN1 RAB13 TLN1 EXOC2 CNP ASAH1 SRGAP2B ACADSB SRP54 MYO1D PSAP DNAJC10 FAM3C NCAM1 CRISP3 UBE2I NOP56 CACYBP PRPF19 EIF4EBP1 MAP2K2 CENPE ECPAS CAP1 MBNL1 FABP3 LGALS9 RAB35 UBE2D3 RPL23 TST RPN1 CEP55 NUCB1 CD34 ALDH1A3 SCFD1 RPL11 FMNL2 H6PD XRN2 PGK1 FNBP1 TPD52L2 BKGD AHCYL2 RTN3 EIF3I GLB1 RAB7A MRPL51 METTL25B RPL29 RPL7A TEAD1 RPS3 GNAI1 GTF2E2 PRDX2 POLR2B NAP1L4 VCP CWC15 MACROH2A1 PDAP1 PPP2R2C CEP170 DLD MAP1A RPL10A PFKP WARS1 LAMC1 BAZ1B ASPN PANX2 CUL4B DOCK10 SAFB2 WDR5 PSMA4 LONP1 RPS15 CAND1 ROCK1 FARSB CFI VDAC1 SLC25A13 MYH11 CA5B ALDH16A1 CHORDC1 ADRM1 XPNPEP1 GLOD4 HSPB1 CTNND1 AHCTF1 GLO1 CPPED1 RO60 HNMT NAT1 ARPC5L HNRNPH3 SIRT2 KAT8 ECH1 LMCD1 SERPINB6 RPL31 RGS10 VTA1 S100A6 RAB18 GANAB H2AC7 IPO5 PTPN6 DOCK7 LAMB2 NDRG1 CCT2 RTRAF UBA52 SART3 HDLBP PSIP1 HINT1 SORCS1 SMAD3 RPL27 H2BC18 PRELP RDH11 MAT2A PANK4 ING4 STAT6 DDX39A RPS28 YY2 CUL2 PGAP1 TXNRD1 SMYD5 ATP5IF1 ATAD1 MTHFD1 SOD1 CAP2 ACOT7 RPL12 LAMA3 SLC44A2 CUL5 DYNC1LI1 RCAN1 EMP2 TPPP3 H2AZ1 LDB3 BPHL RNF213 ELOB NIBAN2 RPL8 MOV10 VTN ALDH6A1 MAPKAPK2 MECP2 SERPINH1 RPS11 HMGN2 ARPC4 FLNC TSC22D1 UBE2V1 HP1BP3 STUB1 IVD HTRA1 SH3GLB1 FTL PTPA ATP5F1E KIN EIF4EBP3 NMD3 HIBCH LMNB1 LTF NPC2 CYB5R1 PFKM NAA16 PSMD1 ESD SCAF8 RPL6 ENPP1 DCN ATL3 ANXA4 HK1 ECHS1 NDUFV1 TYMP H1-4 HNRNPA0 AKR7A2 ZNF2 DDX1 SEPTIN8 P4HB PDLIM7 TATDN1 NR2F6 TJP1 NHP2 RPL22 SLFN5 DYNC1H1 COQ9 WDR91 CAMK2A TUBA1C KANK2 ERAP1 UQCRHL UGGT2 MAOB EIF1AX PEG3 LCP1 GAPDH ERH CNRIP1 TBP JAM3 UBE2G1 CRIP2 PSMD12 NRF1 CMTR1 POLRMT MRPL9 MPRIP GORASP1 RTCA APOA2 PRKAR1B RPS13 PPIL1 NONO NME2 GSTM2 CANX ARHGAP1 UBE3A LIMA1 LRP1 BZW1 FLNB PNPO ACO1 PPP5C PLEKHO2 HDIP1 SFRP1 ZNF771 TRA2A FUBP1 PRKACB HDHD2 POC5 PDCD4 ACYP1 PSMC1 PSMD4 UBA2 PRKAR2B PDS5B RIDA FIP1L1 MNDA MAST1 DCTN2 RPL24 PTBP3 SELENBP1 ABCE1 AP1M1 TGM2 TBXAS1 RDX ADAMTS2 EIF3L RANBP1 FKBP5 AKR1C3 SNX6 GALK2 RAB10 OCIAD1 RPL23A HSPA2 DLST TRIM47 CFHR1 RUVBL2 ATXN10 ZNF706 CHMP1A H1-10 AGL SPTY2D1 TPPP NUDCD2 CCDC124 DDX5 MYO9B HPX TCEA2 XRCC5 GSTM3 HBS1L SMPD4 ATP6V1B2 LRPAP1 DEK LMNB2 MED10 PDIA3 UBXN6 H3C15 SF3A2 ZFP36 MYL6B DNM1L RPL3 PGRMC2 HSP90B1 NFASC MFAP4 RHBDF1 EXOC6 NUB1 FABP5 HMGB2 EFHD1 CD59 APPL1 USP14 ALDH2 EIF4E3 UBA1 PPIG RPL28 HMOX1 AKAP13 RPS17 TPR AEBP1 STIM1 TLN2 GATD3 TEX10 PSMB1 RPL13A SP3 CRTC1 STIP1 RPL35A NOP58 ZNF668 H2BC12 DHRS2 MDH1 ACADL MED12 MYO18A INTS12 ZBTB4 CSNK2B TPM4 CAPZA1 ASPH CAST NELFE DEPTOR MB21D2 XRCC6 DES FERMT2 RPN2 SNRNP200 TSLIG2 CA2 ALDOC PICALM ZC3H13 PHLDA3 LSM7 PURA FGL2 MYOF EIF4G2 EBNA1BP2 DNM2 EXOSC4 TP53BP1 MCCC2 SPTB CAMK2G TPI1 GRK2 GLI1 ATG3 TMSB4X HACL2 LRRC47 RAB12 SMARCD2 PLG RPS25 USP5 THAP12 CYRIB CPA3 SCAF11 LGALS3 NRBP1 CAV1 COL12A1 CAB39 VCL PDHA1 B3GLCT FECH NUCLEOLIN RPS3A AFF4 RANBP2 FIZ1 EP300 PLCD1 NOC3L HNRNPL PRKRA RBP1 MYH7B COL6A2 CCT8 DLG2 RAC1 HNRNPAB CALB2 MBOAT7 DFFA ATP5F1C MRPL20 UGDH SDF2 SNRNP35 PTPN23 BPNT1 CSE1L ALDOA DNAJC11 RPL19 RPS4X C4B SF3B1 RBM15B PSMB6 EXOC5 RSF1 THY1 APOBEC3C AK1 NUP155 PSMC5 F11 ALDH1A2 PGRMC1 RBM12 RPS16 PRKDC ACSS2 RAB5B TRNAU1AP ANXA11 ZNF280D HPRT1 OPA1 ALDH1B1 MTIF3 ACAT1 SDHA FHL2 SPCS2 HUWE1 SF3B3 PTBP1 EHD2 KCTD12 COL6A3 H4C1 ILKAP PSMD10 ELOF1 HSPA12A SAE1 MBD2 CPT2 KNG1 ACAP2 TACC1 RASGRF2 ELMO2 PDXK PDHB HNRNPA3 PREB STXBP3 MTAP SRP14 MYO1C MDH2 ATP5F1A ACO2 SMG1 CFL1 ACOT9 UGP2 H2AX PRR12 RBM33 RTF2 RAB31 NLN RAB8B APOC3 DCTN3 HNRNPUL1 SSB MVP ITGA6 PFKL SLK CLPB COPZ1 COPG1 RAD50 SWAP70 ZNF207 C1QB HCFC1 GFUS EMC7 PIR MTURN CD302 GGA2 RPA3 DDI1 FXR1 NES BCAT2 DBR1 MACROD1 WRNIP1 FKBP4 VDAC2 UBE2L3 CHMP5 RAB1B GOLPH3 RPS5 RPS14 SMC3 UQCC2 ADSL NFIB IQGAP1 EIF3M ZNF146 H4C7 SRP9 RPL26L1 DNAJB11 PREPL SERPINB1 STAMBP DMD CBX1 LIG3 PROS1 IRF3 UCHL5 PPT1 MIOS FGA AR CERS6 BCKDK IFT81 ABLIM1 RPS21 DBT HSD17B4 EIF2B3 PSMB4 SRSF1 HSPD1 RPSA CAT NFKB2 PDLIM5 MED6 SERBP1 CPNE1 RAB28 RPS10 XPA GPS1 TYW3 TALDO1 ZC3HAV1L F2 POLB TXNRD3 VAPA ATP1B1 FZD1 RAB11A RPL35 DPY30 GLG1 GBP1 LYRM9 CENPV RPA1 CLIC2 FILIP1L EP400 STAG2 PDLIM1 TMA16 AP1G1 S100A10 CLIC1 CBX3 LOC102724594 SERPINB9 KIF16B EIF3A HMGB1 CMBL CORO1B OTUB1 ZNF143 ABRAXAS2 PSMA7 ALAD MTA2 RAI1 SLC25A24 LUM SMARCA2 IDH1 SYNCRIP API5 TBC1D17 MYH9 EIF2S1 MRPS18B NAPRT CP CYFIP1 DHX30 H2AC21 ALDH1A1 PA2G4 DDX17 HSPA5 CKB STX17 SLC25A3 ARHGAP21 APBB2 ILF2 IFIT2 HSPA9 PACSIN2 PPFIA4 TONSL PRPF3 CLTA CAVIN1 CTCF KMT2D PTGR1 FARP1 TMEM68 PPIB AHNAK VPS13C SNRNP70 FLOT2 RPS29 LBR FAHD2A TAF12 HSD17B12 PDCD5 BCLAF1 PCBD1 ANO6 CMAS SMCHD1 HSPA4 RPL14 VEGFA KPNA4 ARL6IP1 CCDC6 CFHR5 CTSD QNG1 GSTM4 SBDS FBL GOT2 SRRT ATP2A2 UBE2V2 PSMA3 PPFIBP1 TKFC FLII NAXE AK2 MYH10 IKBIP ENO1 RPS6 HMGN1 RPS7 IGF2R ATP5F1B PDLIM4 TBCA IMMT TMEM109 XPC
Column: 12014_2018_9214_MOESM3_ESM.xlsx-Quant-Unnamed_4
Caption: For acetyl-proteome analysis after acetylated peptide enrichment, **3**  Additional file 3: Table S3. Acetylated proteome analysis of ovarian tissues from perimenopausal and postmenopausal women by LC–MS/MS using TMT quantification and antibody-affinity purification

Genes (208): C5 SLPI STAT1 SOD3 CFI FGG BGN CD14 CD99 AMBP SAA4 TMOD2 NQO1 PRPH CHD6 DCPH1 TPSAB1 APOC3 WARS1 BASP1 PTGFRN COL8A1 GBP1 RAB23 WNT2B MAP1LC3A TINAGL1 TTR AK1 GSTO1 CCN5 GPX3 PON1 LRG1 FTH1 DHCR24 SFRP1 TIMP3 SAA2 ADAMTS16 SCARF2 NCAM1 HBD HTRA1 SORBS2 C2 CMC4 CFHR1 CRYAB PWWP3B SGCE COL2A1 GC CALR S100A4 COL6A3 LRRC17 RBP4 FGL1 H1-3 UBXN2A FBLN2 PDE4DIP SLC4A1 RPL35 GGT5 THY1 BPGM CA2 LAMA2 EGLN2 HBA1 FGB LCP1 DBH HLA-A CDH13 CRIP1 CTSG CFB MFGE8 SELENBP1 APOB TGM2 CFHR3 AIPL1 EFHD1 PGLYRP2 ITGB2 RNASEH2A B2M MT1X RNASE4 TTN APOC1 VAT1L CA1 ALDH1L1 ASPN PGAM2 MGP ADH1B LTBP4 COL6A1 RAD23A H2AX COL6A2 MMAB TUBA1A PLA2G2A SNRPF C6 POSTN FBN2 FBN1 CLU LDB3 VTN CLEC3B IKBKB CALB2 HLA-DRA THBS1 FGA TUBA4A FDXR H1-5 COL10A1 SH3BP1 SYNM PXDN SNCG C4B GBP4 KAT7 GSTT1 CNN1 A2M LAMB1 PPP6R3 CSRP2 MZB1 TNXB ALDH7A1 HBB PDLIM1 MFAP4 ADIRF FBLN5 LGALS9 C9 PHPT1 MYL9 RFTN1 PSMB9 SPTB HBG1 LAMA5 HLA-DRB1 NIBAN1 HP DOCK5 DCN MCOLN1 APOBEC3G CXCL12 KIF3B TNFSF13 CD200 SERPINA10 CAPG FOLR2 PZP TFRC DPYSL3 SERPING1 S100A9 F13B FTL APCS TRIM22 SGCD CPXM1 LBP CHST14 IGLL1 CFHR5 SLC2A1 CFHR2 CYP17A1 FHL5 C1QTNF5 CP TGFBI DMD APOE BCAM APOC2 CAT BLTP1 H1-1 CST3 LYZ TPPP ITGA5 H3C15 MFAP5 ZNF648
Column: 12014_2018_9214_MOESM2_ESM.xlsx-menopvspre_menop-Gene_name
Caption: For the global proteome in the ovary, 4**2**  Additional file 2: Table S2. Differential protein expression in postmenopause and premenopause samples

Genes (198): PTPA ABCE1 CFL1 DCN NRF1 FOLR2 HSPA9 TRIM33 PAICS H3-3A DNM2 CARHSP1 APCS IRF9 EBNA1BP2 ACO1 KCTD12 CFB RAE1 AEBP1 THY1 SH3GLB1 GLG1 TPPP TFRC ALDH1A1 BGN SARNP MARCKSL1 COL6A1 VAPA BANF1 CUL3 HNRNPA3 THYN1 NSUN2 EIF4H CCT5 SRSF7 HP SAFB EFHD1 AHCYL1 NNT TCERG1 PAPSS2 AFAP1L2 SVIL COL6A3 EEF2 HNRNPD CNN1 FBN1 CFL2 AHCY C5 MTAP MYH9 ETFA TLN1 NAXD CUL1 EIF1AX MACROH2A1 SDF2 RANBP1 FABP5 ANK2 EIF2S1 ASPH CUL2 GTF2I ABLIM1 PDLIM3 FLOT1 FAM3C DDX39B CAVIN2 ADK RECQL PFN2 ENO1 LMOD1 VPS35 GNB1 GRHPR CALD1 CLTA GATM HNRNPH2 LEMD2 PDCD6IP CTNND1 STIP1 COL6A2 HADHA ELOF1 HSPA8 DDX17 ITGA6 DDX6 SOD2 PURA WRNIP1 NHP2 RPS20 DPYSL2 WDR13 HPF1 LSS ANXA4 RAB21 TPD52L2 UACA CLTC FHL1 PDHA1 CAVIN1 VCL PRKAR2A ACTN4 PPFIBP1 DDX5 ANXA11 CNP MYH11 GSTM4 PSMC3 TXNDC5 NUMA1 RPS25 HNRNPM PAFAH1B1 HDLBP FBL LDB3 CAPZA2 ZNF512 LAMA2 NFIB HSP90AB1 CSDC2 C4B RPS3A CHMP5 TF PIN4 RPS16 DSTN ASPN SMAD3 RPS27A C3 ADRM1 MGMT C9 IFIT1 UBE2V1 BKGD IDH1 OCIAD1 KLC1 TYMP PTPN23 HCFC1 RPL10 RPS4X PLEC AHNAK CA1 WDR5 F11 SPTAN1 RPL11 COPZ1 ATP5PF TOP2B SERPINA1 CCT7 ANXA6 EIF4G2 HTRA1 DDX19A SIN3A PSPC1 VAPB PRKAR1A HBA1 MATR3 RDH11 AP2S1 COPA HP1BP3 MIOS RPS21 DLST PLEKHO2 CAND1
Column: 12014_2018_9214_MOESM4_ESM.xlsx-menopvspre_menop-Gene_name
Caption: For acetyl-proteome analysis after acetylated peptide enrichment, 30**4**  Additional file 4: Table S4. Differential acetyl-protein expression in postmenopause and premenopause samples

Paper: PMC6238338
